Paper: PMC8634647
Source: Rummagene, which extracts columns of genes from supplementary tables. Genes are given as human symbols even where the study used another organism, and not in the table's order.

Column: Table1.DOCX-0-GENE
Caption: Click here for additional data file
Genes (57): ROS1, PLK1, NLRP3, NLRP1, CASP5, GBP1, NLRC4, TET2, FOXO3, GSDMA, CPTP, STAT1, PYCARD, RIGI, CASP4, GSDMD, PLAAT4, SCAF11, EEF2K, NFKB1, IL1B, TREM2, FGF21, HMGB1, CASP1, MAP3K7, GJA1, MST1, IKBKB, DDX3X, DIABLO, AIM2, NAIP, IL18, NLRP9, GZMA, GSDMC, CASP9, TP53, GSDME, BAX, GSDMB, DHX9, STK4, DPP8, CASP3, CASP8, SCGB3A2, CARD8, APIP, PELP1, DPP9, ELAVL1, P2RX7, MAPK8, MALT1, TNF
